Gene lists read by software from the paper's tables and supplementary files (Rummagene). Names were converted to human gene symbols, whatever the organism studied; row order is not kept.

Genes (32): ACTA2, ACTB, ALB, AQP1, CDH5, CEBPA, CFTR, COL1A1, CSPG4, EPCAM, FOXA2, GAPDH, GGT1, HES1, HEY1, HNF1B, HNF4A, ICAM1, IL6, JAG1, KDR, MIXL1, ONECUT1, PDGFRB, PECAM1, POU5F1, SELE, SOX17, SOX9, TBXT, TGFB1, TNF
Column: 13287_2023_3235_MOESM1_ESM.docx-0-Gene
Caption: Total RNA was isolated from 2D cells and organoids using TRIzol (**1**)  Additional file 1. Supplementary tables and figures

Paper: PMC9898924
